Paper: PMC5626928
Source: Rummagene, which extracts columns of genes from supplementary tables. Genes are given as human symbols even where the study used another organism, and not in the table's order.

Column: fonc-07-00222.nxml--Target
Caption: Epidermal growth factor receptor (EGFR) activating mutations in exons **1**  Targets, mechanism(s) of target dysregulation, associated histology, and examples of current drugs in development and corresponding phase of clinical development in non-small cell lung cancerBRAFDDR2FGF1HER-2K-RASMETNTRKP3K/AKT/mTORRETROS1
Genes (7): BRAF DDR2 ERBB2 FGF1 MET RET ROS1
